Paper: PMC5783864
Gene lists read by software from the paper's tables and supplementary files (Rummagene). Names were converted to human gene symbols, whatever the organism studied; row order is not kept.

Column: JCMM-22-982.nxml--Gene_name
Caption: To assess the gene expression of H44**1**  Primer listRPL13 ACOL 1A1IL8IL1βSFTPA2SFTPCSFTPDTLR4ZO‐1VCAM1ICAM1RAGEOCLNVWFCDH1 (E‐cadherin)CTNNB1 (β‐catenin)
Genes (9): CXCL8, SFTPC, SFTPD, ICAM1, TLR4, OCLN, VWF, VCAM1, SFTPA2
